Gene lists read by software from the paper's tables and supplementary files (Rummagene). Names were converted to human gene symbols, whatever the organism studied; row order is not kept.

Genes (20): CPED1, SLC7A4, ADAMTSL3, TBCE, NCKAP1L, CPAMD8, CLEC19A, ALG2, AP1M1, OR5H1, F5, VWDE, KRT35, IP6K3, NADSYN1, CYP2R1, WRAP73, POLR3A, TMEM225, TTC5
Column: NIHMS1890422-supplement-Supplement.docx-3-Gene
Caption: (Scotland), Utrecht (the Netherlands), Liverpool (England) and Copenhagen (Denmark). Details are available in the **Supplementary Materials**

Genes (20): TSC22D1, RSPH3, BCO1, PAK5, COL22A1, SIPA1L2, SEC23IP, BTN3A1, CSMD3, VWDE, F5, AKAP3, PARP10, CALHM6, PCSK5, HERC6, TGM4, CPAMD8, PNPLA5, PXK
Column: NIHMS1890422-supplement-Supplement.docx-4-Gene
Caption: (Scotland), Utrecht (the Netherlands), Liverpool (England) and Copenhagen (Denmark). Details are available in the **Supplementary Materials**

Paper: PMC10306231
